Paper: PMC11319350
Source: Rummagene, which extracts columns of genes from supplementary tables. Genes are given as human symbols even where the study used another organism, and not in the table's order.

Column: 41598_2024_69705_MOESM1_ESM.pdf-0-Hub_Genes
Genes (10): TSC2 COL4A2 CD247 MDM4 BRAF PTEN NF2 TRAF7 LAMC2 CLDN5

Column: 41598_2024_69705_MOESM1_ESM.pdf-1-ERBB2
Genes (10): IL6 AKT1 TP53 GLI1 GFAP CHI3L1 CASP3 ALDH1A1 MYC OLIG2

Column: 41598_2024_69705_MOESM2_ESM.xlsx-Gene_with_p_value_0_05-MGMT
Genes (1121): ACVR1 CA9 KCTD6 IGF2BP3 SMIM45 IL2 ZC2HC1C KIAA0319 SAA2-SAA4 SNED1 PDCD10 VHL ZNF326 CCNB1 PCDH9 ATP4A SERPINA2 MLH1 ATOH1 GCG FASLG BTF3 NKX2-1 SPOCK2 LRRC4 FTH1 LIN28A WIF1 SLC67A1 MGAM LRRC31 C3 ID4 RNMT STAT3 NF2 PTK2 TNC WTAP ULBP2 GPR17 ROBO1 TSPO MS4A1 AKR1A1 NANOGP8 TEK NAB2 CCM2 SFRP2 UBE2C PTPRE RTN4 FCER2 IL6 ABCC1 ZMYM3 DENND4C TET1 BCAN CD24 C9orf78 C1RL TACC1 SYP KLF4 SLC7A5 SLC2A1 CABYR TTYH1 CIB1 PHF5A BMI1 ADGRB3 MRPL28 WNT5A CELSR2 YBX1 HIF1A GULP1 CD163 PLAU TBX19 GBP3 EML1 ZNF513 OR4C12 HDAC1 E2F1 CXCR2 EPOP SYT16 SOX21 PIK3CA BGLAP NCAM1 ADD3 GPR82 ZNF226 HTR1A AMOTL2 NEK9 TGIF2 RERG SZRD1 TFPI2 HAUS5 MSH3 GLUD2 KIF11 EPHA2 STEAP3 PLOD3 CHEK2 CDH1 PYGL HPSE PRKCA TENT5A PTGFRN CSPG4 SCHIP1 THBS1 FRAT1 CD79A BSG PDCD4 H3C4 CHIC2 CAT SART1 GLI2 FOCAD BBC3 KBTBD7 CYP2E1 GNB2 FRK EBF3 YAP1 ANGPT1 KCTD20 DSE RAB42 CST7 TMEM60 MDM4 WNT2 DLL3 SMARCE1 CSMD3 LZTR1 ZC3H12B PRND BCOR RFX1 POU3F2 WDR6 ZNF654 AARSD1 TLR4 C1QL4 IDH2 LRIG2 HES4 PFKFB2 EDN1 FAM133A CPEB1 TP53I13 HERC3 FAS GFPT1 POU5F1B LEP HSPB2 RAP2A ZSCAN20 TFRC FADD TMEM25 CXorf66 MRC1 GOPC GUCY1A2 ARPC1B MSI1 FOXD2 GAGE2B MYBL1 SPOPL NOTCH2 FOXR2 PDS5A TCEAL1 APOA1 RNF2 TIMP1 ZNF296 CD9 FBXW7 SPOCK1 PPP2R2C NUSAP1 ALDH1A3 ADAM17 OR2C1 ZNF813 JAG1 KIT ZNF157 MTAP VEGFC LILRB1 KLK3 SLC9A6 CORO1C TNFRSF10D OR5D18 PTN SLC16A1 PLEK2 NBL1 APOB IGFBP2 CD22 SLIT2 PDCD1LG2 PLK1 GTF2H2C PAK5 FUBP1 NEUROD4 MIB1 PID1 GLI4 OR2T7 ZIK1 ALKBH5 ERCC2 FOXM1 KLRK1 MDK CHEK1 CD5 EIF3CL FABP7 MMP19 EAF2 FAM163A STN1 COL18A1 CYB561D2 SLC3A2 NRAS DLGAP1 ATRX S100A16 FLT1 GPNMB CKS2 SNRPG PCDHGB2 TACC3 SFMBT1 ERCC4 MME TRIM65 ZGPAT AGTR1 PLA2G1B PDK1 PBK PTPRZ1 GLT8D1 MTDH LPL CCDC178 PYGO2 SOX5 BCL2 PRMT5 ADAM9 PMAIP1 PGK1 SPDYA HMGA2 ERVW-1 SLC12A2 DUSP28 FHIT HES5 ACYP2 CAB39 NGFR KRT33B TUBG2 RHOA NOL4 RFX4 PDGFRA IL18 GKAP1 CA12 ANKRD6 USP9X MTOR CDK2 AK8 SRSF1 BICRA PGAM1 MMP7 RNF41 APC LAYN COL20A1 FZD6 ADGRL4 ADGRA2 MBD2 CSNK1D CASP7 DNAJC5B SMIM30 ANXA1 RPL36AL CCNB2 CDK1 MAGED4 NR2E1 ABCB1 KRT20 BPIFB4 RHO ATP1B2 IL24 LGI1 TGFA IFNA8 ZC3H8 ACE CIC HAUS2 ERBB2 MMP9 DCC CXCR4 GSE1 ARHGAP28 TTC7B VXN CDKN2B CBX7 ZNF383 GLIPR1 ENG CCNO CASP9 HSD17B6 CDK18 PJA2 MSH2 MAGI3 RNF138 NR4A1 SMARCB1 SLC2A4 EFNA1 PFKFB4 HOXA7 CLIP3 ERCC1 CD99L2 GATD3 MEX3A CISD3 SRGAP3 ASCL5 OCLN SCML2 RASL10A AVP FLT3LG CD99 PTCH2 CASP8 APOE RIOK1 KRTAP6-3 PGF BCAT1 C5orf63 DIABLO RBM43 POLE RSRP1 PEA15 CCL4 PIK3CB TRIM71 POSTN SLC49A3 SHH CD6 TP53BP1 KIAA1549 GAST PLB1 ELAVL3 SLC44A1 SH3GL2 PDXDC1 TRA2A MKI67 ITGB2 DPYSL2 GSTM3 ARCN1 MELK KBTBD4 CD19 FUT4 KDR ATP23 REST GFAP CMTM7 TNFRSF12A CD274 PDPK1 PIK3R1 LHFPL2 RNF5 VSTM2A NMI KCTD21 C1QTNF8 AQP1 ACE2 GPR26 RINT1 POGLUT3 HEY2 RBFOX3 SLC2A3 NCAPG CD74 LRP1 PIK3C2G SEC31B RWDD3 CDKN2A ACHE XAGE3 EME1 TIMP2 PPM1D BDKRB2 ZAR1 MYC POLD1 PSMF1 ADGRB2 FMR1NB TF DCUN1D2 SLITRK2 LDHA PTCH1 TIMP3 ETNPPL OLFML3 GPX8 ADGRE5 CDK7 EMP2 FGF2 DAXX PDGFD S100B TMEM168 PROM1 MRPS18C PODNL1 RNASE1 HOOK2 STAT6 TSC1 NIN ABCG2 XRCC3 NRCAM DKK3 SUSD6 EMP3 TIGAR ARID1A BCL6 CLEC18B WNK2 L2HGDH CREG2 NOB1 CLDN5 BEX2 NEUROG2 ARL9 DEDD AKT1 SMOC1 SMO TXNRD1 DNASE1 ALK OLIG2 PLK5 LHFPL3 IDH1 NTRK3 MACC1 OLIG1 CFAP276 TP73 CDKN3 QKI ACAN ENO2 MMP16 ZNF311 HES1 REN CCDC88A CA1 RAB23 XIAP NTRK1 XRCC4 TBC1D9 LIG4 EPHB6 SLC10A1 CEP350 RASSF1 MTUS1 TTF1 EFEMP1 CDC20 CD68 AP5M1 RND3 PLVAP KMT2B DDX59 DDX3X FAM131B SH3RF3 SUFU RPP25 TEP1 MMP14 PCDHA13 CD47 NOS3 CDKN1B ARPP19 DCK TMEM97 CSF1R NRP1 GSK3B WSCD1 SYNM WEE1 PKM ATP6V1G1 NES PIAS3 VCAN NFIA ZBTB34 PCDHGC4 MTA3 H3-3B NANOG LRIG1 EPO BTG2 ZNF117 RPA3 RPS6 SOX2 SUB1 RUNX2 AJAP1 MYT1L ZRANB2 NLRP3 PRDM2 KRIT1 SRGAP2 RTEL1 GNG12 SLC27A3 FGL2 SULT4A1 SPAG4 HNRNPA2B1 CTNNB1 PHF3 NDRG4 ASPSCR1 YWHAZ ANKRD36B CR2 PDIA5 TNF HOXD10 TAF6L MSN AKNAD1 COL6A2 IGFBP6 TP53 ZIC1 EGFR RHOB PRPS1 RPA2 FAM120AOS GARNL3 SSTR2 GAS2L2 MN1 PHYHIPL PATZ1 AIF1 AQP4 BIRC5 PTEN SEC61G MCL1 KDM6B EIF3C TERT INSR ALKBH2 AKT2 PIGF CLIC1 TRABD2B CASZ1 ADAMDEC1 TNFRSF10A TNS1 DCBLD2 ZNF329 LRRC71 GSTP1 HES2 KIF14 EGF SMARCA4 DECR1 PCDHGA11 GJA1 LNPEP SALL4 F8 MVP PTBP1 ING1 ABCC3 PRRG1 H2AX MAGEA1 FZR1 MBP POLR1B CDKN1A RUFY2 AEBP1 HOXC6 FAM50B SPARC SCRT1 CD8A PABPC1L2B NEUROD2 TTPAL PIK3C2B ST8SIA1 HDAC9 NUCLEOLIN FAM107A SEMA4F HIC1 INA PDE4DIP H3C14 ATG5 S100A4 AGT E2F3 ADIPOQ CADM3 PDGFB DNAH8 EML4 TRAP1 RPL17 KLHL4 DMXL1 PAK3 OXT ZBTB18 INTS11 ERBB3 PHLDB1 CRP ZIC4 MTR BCORL1 ATP12A IDO1 EFR3B TMEM71 RICTOR ID1 SCT SETD2 CA3 DISP2 GRPR FSCN1 DDR1 ITPRIPL1 COL11A2 DTHD1 PLXDC1 AURKB SIRAL2 KLF6 MMP2 RBMS3 NKX2-2 SOX9 TEAD2 PRKDC IPO8 PDGFRB AURKA GINS2 MET GNB1L PHF20 PCDHA8 FGFR3 MSH6 BEND3 H3C1 TAGLN2 BRAF SLC9A9 ASCL1 CASP3 CCND2 CTAG1B KRAS ERBB4 ANGPT2 PNMA5 TCF4 TPRG1 NDRG2 WWOX CD44 STK17A DMBT1 MAP2 GAGE2C TNFSF10 CDH12 CDKN2C TJP1 CBX3 TNFRSF19 NTM EPB41L3 THAP3 LDLR SOX7 KDELR2 BARHL1 TMEM45A KLHDC8A ITGB8 CCNA2 WT1 NIBAN3 VEGFB TUBB3 ZBTB33 ANKDD1A H3C6 INS RASSF2 CCK MPV17 ING4 POLR1A HSPB1 RIOK2 ASPM L1CAM ZGLP1 ACKR3 SOX11 ABHD14A PCBP2 LIN28B CCND1 PCGF1 FSTL5 OR5AR1 BAX CFLAR FOXG1 OR51F2 IER5L KIF23 AKT3 AFP RDX SLC38A7 RUNDC1 LAT NLRP13 D2HGDH BECN1 PRH2 CTC1 MCM2 ANHX FBXO16 ZNF436 FOLH1 H3C8 IKBIP PPP1R13L PDCD1 SNRPE RFC5 MPO TNFSF12 IL13RA2 KLHL29 CXCL12 HOXA3 ROS1 MYCN SLC43A2 METTL3 FLI1 L3MBTL2 POLR1G PCED1B CC2D2B DAAM1 EWSR1 LRIG3 ZHX2 CTLA4 TCF12 AIFM1 COL4A2 POMC RALBP1 EEF1A2 EZR NTRK2 ARHGAP15 SOX3 C7orf25 CCN1 GPR137 ALB GABPB2 TMT1B HJURP TRIM24 CLDN6 BZW1 DPYSL5 C10orf53 LARP4B NFIC PLAUR TIPARP RRM2 TMEM140 TNFRSF9 ZEB1 KDM1A AKT1S1 EZH2 HBB SLC7A11 NDRG1 TAX1BP3 CDK6 FABP5 POTEI ELAVL1 IL1B DICER1 ELAVL2 NELFCD MPZL2 PHETA2 MAP2K1 BCL7B BCL2L12 IGFBP7 PLEKHA5 NEURL1 BCHE YEATS4 SCAMP4 PMS2 INPP5A DNAJC11 SERPINI1 RAC1 CPEB4 CHMP2A EPHB4 PLAA CHD5 NOAZFP BRD4 FGFR2 STON1 CD53 METAP2 NF1 MRPS17 HOXC10 ILK HSPA5 H3-3A CD4 PCNA ELN FEZF1 ARHGAP23 BTBD2 PARP1 CNP EVA1B TPD52L2 CDK4 NOTCH1 S100A11 CAMTA1 GRPEL2 GLI1 ABCC5 POTEH ADGB FGFR1 CHST12 CLCN3 TNFRSF10B BEND2 ANKIB1 H3C2 HAVCR2 CD34 VIM GDF6 DEFB119 HK2 CFTR DCX HGF HEY1 ALDH1A1 TXK MTUS2 HOXA9 ST6GALNAC5 PRKCI NUMB BTBD10 CCDC28A NUDT1 PECAM1 PCDHGA3 TRAM2 IL13RA1 TGFB2 HYCC2 GOLPH3 SALL2 SLC16A3 H2AC21 RET BCL2L1 TSC2 PTH OTX2 SNAI2 ANXA2 H3C3 GPC2 IL4R RAF1 PHF20L1 ATF5 SNAI1 TRAF7 PI15 AXL CD7 CD14 CTDNEP1 SERPINA3 PARD3B CDH2 AGAP2 NEURL1B ATG7 IL17A EEF2K MBTD1 DES PTPRM ZNF263 EZHIP LAMC2 SMAGP HOXA5 APP SLC1A2 HAUS4 ALPP MAP1LC3B SPATA2 POU5F1 ITIH4 FKBP9 HRAS TMSB15A CD276 NTMT2 TNFSF11 SHBG CHI3L1 TCHP RELL1 ZC3H15 FOSL1 TRIM47 CYP19A1 NLGN3 H2BW2 ARPP21 SOX10 ARHGEF26 SULF2 EFNB3 FOXD1 F2 IL4 ADGRB1 PDGFA VEGFA CSF2 SBK2 SOX4 BEX1 ANPEP ELAVL4 ZNF554 HIVEP2 C1D CYP4F3 MZT2B QNG1 IFNB1 L3MBTL1 SST MDM2 ARHGAP24 XRCC1 CYP1A2 TOGARAM2 EPHA3 SFRP1 ZFTA LRRC46 IL10 E2F2 ALDH3B1 EFNB1 PLEKHA4 ZNF596 MYL5 PDPN PTPRT RB1 GLS E2F7 CNPY4 TRIM6 WWTR1 PTK2B KCTD2 ID2 TNFRSF10C
